Paper: PMC5021492
Gene lists read by software from the paper's tables and supplementary files (Rummagene). Names were converted to human gene symbols, whatever the organism studied; row order is not kept.

Column: SCI2016-8596520.nxml--Gene_symbol
Caption: 1,182 out of **3**  Representative genes differentially expressed with higher expression levels in dental follicles than in the gingiva (absolute fold change > 4.0)Metabolism and catabolismMOXD1ELOVL2FBXL7Protein modification and maintenanceMMP16MMP2MMP8MMP13ADAM22Structural processMAP1BFBN2LUMTransport activityABCC9RHOBTB3SLC4A4HEPHDevelopmental processCDH11ALPLASPNFGF7COL1A2RUNX2PDGFRBWNT2BMP5LEF1PAX3MSX1Physiologic processTFPITPM1SOBPNucleic acid synthesis and modificationNAP1L3SNRPNSignal transduction and regulationCHN1LIFRFSTL1ApoptosisPEG10SULF1NELL1Cell adhesionVCANSPON1Cell cycle and transcriptional regulationSYCP2APBB2Immune and inflammatory processPXDNIFI44LPECAM1COLEC12Cytokine and chemokine activitySLIT3CMTM3STX2CCR1
Genes (10): SOX2, ALCAM, CXCL12, KRT6A, AMBN, CSTA, ADAM12, KLF4, VCAM1, CXCL10

Column: SCI2016-8596520.nxml--Functional_category
Genes (50): CDH11, PAX3, PXDN, COL1A2, MOXD1, SLC4A4, MAP1B, MMP8, TPM1, SPON1, ABCC9, PDGFRB, SULF1, PECAM1, CMTM3, IFI44L, STX2, MSX1, MMP2, RUNX2, APBB2, HEPH, ALPL, LIFR, VCAN, ADAM22, SOBP, CHN1, NELL1, PEG10, LUM, CCR1, MMP16, LEF1, RHOBTB3, FBXL7, NAP1L3, SNRPN, FBN2, WNT2, COLEC12, FSTL1, BMP5, ASPN, MMP13, ELOVL2, SYCP2, FGF7, SLIT3, TFPI
